Paper: PMC12081267
Source: Rummagene, which extracts columns of genes from supplementary tables. Genes are given as human symbols even where the study used another organism, and not in the table's order.

Column: main.nxml-Table_4-Gene
Genes (7): ATP7B BRCA1 BRCA2 GAA KCNH2 MUTYH TTN

Column: mmc2.xlsx-All_actionable_variants_reporte-Table_S1_All_actionable_variants_reported_by_our_ClinVar_pipeline
Genes (26): APC ATP7B BRCA1 BRCA2 BTD CACNA1S CASQ2 COL3A1 DSP FBN1 GAA HFE KCNH2 KCNQ1 LDLR MSH6 MUTYH MYH7 PKP2 PMS2 RET RPE65 SCN5A TTN TTR VHL
